Source: Rummagene, which extracts columns of genes from supplementary tables. Genes are given as human symbols even where the study used another organism, and not in the table's order.

Genes (6): CD274 SMAD4 TP53 KRAS ERBB2 CDKN2A
Column: APJCP-24-2895.nxml--Genetic_mutation
Caption: for further analysis. The characteristics and information of the included studies are shown in **Table 1**  Characteristics of Studies Included in This Network Meta-AnalysisSMAD4PD-L1P53SMAD4HER2CDKN2ACDKN2ASMAD4KRASP53CDKN2AP53

Paper: PMC10685232
